Paper: PMC3861058
Gene lists read by software from the paper's tables and supplementary files (Rummagene). Names were converted to human gene symbols, whatever the organism studied; row order is not kept.

Column: v1.xml-Table_1-Unnamed_0
Genes (50): ASH1L, DOT1L, EHMT1, EHMT2, EZH2, JMJD1C, KDM1B, KDM2A, KDM2B, KDM3A, KDM3B, KDM4A, KDM4B, KDM4C, KDM4D, KDM5A, KDM5B, KDM5C, KDM5D, KDM6A, KDM6B, KDM7A, KDM8, KMT2A, KMT2B, KMT2C, KMT2D, KMT2E, KMT5A, KMT5B, KMT5C, MECOM, NSD1, PHF2, PHF8, PRDM16, PRDM2, PRDM6, PRDM8, PRDM9, SETD1A, SETD1B, SETD2, SETD7, SETDB1, SETDB2, SMYD1, SMYD2, SMYD3, SUV39H2

Column: v1.xml-Table_1-Nomenclature
Genes (29): ASH1L, DOT1L, EZH2, JMJD1C, KDM1A, KDM8, KMT2A, KMT2C, KMT2E, KMT5B, KMT5C, MECOM, NSD1, PHF2, PHF8, PRDM16, PRDM6, PRDM8, PRDM9, SETD1A, SETD1B, SETD2, SETDB1, SETDB2, SMYD1, SMYD2, SMYD3, SUV39H1, SUV39H2
